Paper: PMC3276133
Source: Rummagene, which extracts columns of genes from supplementary tables. Genes are given as human symbols even where the study used another organism, and not in the table's order.

Column: 219.nxml--Confirmed_Suppressor
Caption: containing genomic DNA that were over-represented in pools grown in glyoxal compared with control (**Table 1**)  Multicopy suppressors identified by MSPGLO1YPR1ADH6NDSTP1MED8THR1ZDS2RHO2YGR126WGLO2SSK1MIG2GIS3HLR1PBS2GRE3
Genes (9): ADH6, BUB1B, DDX5, GLO1, HAGH, MED8, NDP, SULT1A1, THRB
